Gene lists read by software from the paper's tables and supplementary files (Rummagene). Names were converted to human gene symbols, whatever the organism studied; row order is not kept.

Genes (6): C5 C6 C4A C3 C7 FMOD
Column: 12987_2021_Article_246.nxml--Imaging_plane
Caption: model located as shown in Fig. 3 with distance between axial planes in Table **4**  Distance of between axial planes imagedFMC1C2MC2BC3C4C5C6C7

Paper: PMC7977612
